Paper: PMC4196521
Source: Rummagene, which extracts columns of genes from supplementary tables. Genes are given as human symbols even where the study used another organism, and not in the table's order.

Column: NEG-28-053.pdf-5-Unnamed_2
Genes (9): CAPN10, CAPN9, CLU, EGFR, PIK3R2, PRKACG, PTPN11, SHC1, UBA1

Column: NEG-28-053.pdf-6-Unnamed_1
Genes (11): ACTG2, DST, HLA-A, ITGB5, MAP1LC3C, MYO3B, SPTBN1, TMOD3, TPPP, TTLL12, TUBA4B

Column: NEG-28-053-s1.pdf-1-ANKRD18A
Caption: pathways identified by pathway analysis as dysregulated in schizophrenia and several randomly chosen genes (**Supplementary Table 1**)  Click here for additional data file
Genes (23): ANKRD33, ANKRD44, AP1S3, APCDD1, APEX2, APLP2, APOM, AQP12B, AQP4, ARF1, ARF4, ARHGAP1, ARHGAP4, ARHGEF10, ARL5C, ASB1, ASCC1, ASPHD1, ATAD2, ATP5F1C, ATP6V1D, ATP8A1, SLF1

Column: NEG-28-053-s1.pdf-2-B3GALNT1
Caption: pathways identified by pathway analysis as dysregulated in schizophrenia and several randomly chosen genes (**Supplementary Table 1**)  Click here for additional data file
Genes (7): B3GNT6, BAG6, BAHCC1, BAIAP2L2, BATF, BAZ2A, BBX

Column: NEG-28-053-s1.pdf-3-Unnamed_0
Caption: pathways identified by pathway analysis as dysregulated in schizophrenia and several randomly chosen genes (**Supplementary Table 1**)  Click here for additional data file
Genes (30): ARK2N, BCAM, BCAP29, BLM, BLNK, BMP1, BMP5, BMP7, BMPR1A, BMX, BNC2, BOD1L1, BRAF, BRIP1, BTF3L4, C1orf116, C1orf50, CCDC169, CCDC178, CCDC186, CELF4, CFAP107, CTU2, EMSY, NAA25, NOP9, ODR4, PPP1R36, SFR1, VSTM4

Column: NEG-28-053-s1.pdf-4-C20orf94
Caption: pathways identified by pathway analysis as dysregulated in schizophrenia and several randomly chosen genes (**Supplementary Table 1**)  Click here for additional data file
Genes (23): AP1AR, BBLN, C2orf68, C4BPA, C5, C6orf58, CACFD1, CALCOCO2, CALN1, CAMSAP1, CAND1, CAPN10, CAPN9, CASR, CFAP299, CRACDL, NPR3, SGK3, SLC18B1, SPACA9, SPATA6L, TDRP, TRMT44

Column: NEG-28-053-s1.pdf-5-CASZ1
Caption: pathways identified by pathway analysis as dysregulated in schizophrenia and several randomly chosen genes (**Supplementary Table 1**)  Click here for additional data file
Genes (5): CAV1, CBL, CCDC127, CEP112, CFAP58

Column: NEG-28-053-s1.pdf-6-CCDC65
Caption: pathways identified by pathway analysis as dysregulated in schizophrenia and several randomly chosen genes (**Supplementary Table 1**)  Click here for additional data file
Genes (32): CCIN, CCL2, CCL25, CCND3, CCNJ, CCR1, CD1E, CD276, CD4, CD63, CD7, CD83, CDC20B, CDCA5, CDH6, CDK19, CDKL5, CDRT4, CEACAM5, CEBPD, CENPI, CENPL, CEP76, CHAF1A, CHRAC1, CISD3, CLCN2, CLEC4E, CLIC4, CLNS1A, CLRN1, TRMT13

Column: NEG-28-053-s1.pdf-7-COL16A1
Caption: pathways identified by pathway analysis as dysregulated in schizophrenia and several randomly chosen genes (**Supplementary Table 1**)  Click here for additional data file
Genes (17): COL28A1, COL3A1, COL9A1, COQ7, COX7B2, CPE, CPSF6, CRB1, CREB3L4, CREBBP, CREBL2, CRTAC1, CRTAP, CRYGD, CSGALNACT2, CSPP1, PM20D2

Column: NEG-28-053-s1.pdf-9-CXCR7
Caption: pathways identified by pathway analysis as dysregulated in schizophrenia and several randomly chosen genes (**Supplementary Table 1**)  Click here for additional data file
Genes (7): CCN1, CYB561A3, CYB561D1, CYP2C9, CYP3A7, CYP4F12, EZHIP

Column: NEG-28-053-s1.pdf-10-DAP
Caption: pathways identified by pathway analysis as dysregulated in schizophrenia and several randomly chosen genes (**Supplementary Table 1**)  Click here for additional data file
Genes (28): DBT, DCT, DDX59, DDX60L, DEFA5, DENND4C, DENND5B, DERL3, DGKE, DHRS3, DHTKD1, DIAPH3, DIO2, DIP2A, DKC1, DKK2, DKK4, DLG3, DMD, DNAH1, DNAH11, DNAI2, DNAJC22, DOCK10, DPEP3, DPP8, DPPA2, RIGI

Column: NEG-28-053-s1.pdf-12-FAM111B
Caption: pathways identified by pathway analysis as dysregulated in schizophrenia and several randomly chosen genes (**Supplementary Table 1**)  Click here for additional data file
Genes (31): CALHM4, FAM120A, FAM162A, FAM167A, FAM168B, FAM20B, FAM3C, FAM76B, FAM9C, FARSB, FBH1, FBXL17, FBXL20, FBXL4, FBXO42, FCAR, FCRL3, FFAR1, FGD6, FGFBP1, FGFR1, FKBP11, FKTN, FLG, GARIN5B, HYCC2, NXPE3, PIEZO2, SIRAL1, TAFA4, TRIM61

Column: NEG-28-053-s1.pdf-13-FLJ20464
Caption: pathways identified by pathway analysis as dysregulated in schizophrenia and several randomly chosen genes (**Supplementary Table 1**)  Click here for additional data file
Genes (27): FMO5, FNIP1, FOSL2, FOXK1, FPR2, FPR3, FRAS1, FRMD6, FRMD8, FUS, FYB1, G3BP1, GABRA2, GABRA5, GABRG1, GAD2, GADD45B, GADD45GIP1, GALNT6, GART, GEM, GFM1, GFRA4, GGCX, GIGYF2, GLCCI1, GLIPR1L1

Column: NEG-28-053-s1.pdf-14-Unnamed_0
Caption: pathways identified by pathway analysis as dysregulated in schizophrenia and several randomly chosen genes (**Supplementary Table 1**)  Click here for additional data file
Genes (29): ADGRA2, GMEB1, GNA14, GNL1, GPD2, GPLD1, GPR26, GPR39, GPSM1, GRTP1, GSTP1, GTF2H5, GTF3C3, GUCY2C, H4C2, H4C5, HAPLN1, HDAC10, HDAC11, HEATR3, HERC6, HESX1, HGF, HLA-DQA2, HLA-DRB4, HMGCS2, HNRNPC, HOPX, QTMAN

Column: NEG-28-053-s1.pdf-16-HOXA5
Caption: pathways identified by pathway analysis as dysregulated in schizophrenia and several randomly chosen genes (**Supplementary Table 1**)  Click here for additional data file
Genes (10): HPSE, HS1BP3, HSD17B1, HSD17B12, HSD17B6, HTR2C, HTR4, IDS, IFNA17, IFNA8

Column: NEG-28-053-s1.pdf-17-IKZF1
Caption: pathways identified by pathway analysis as dysregulated in schizophrenia and several randomly chosen genes (**Supplementary Table 1**)  Click here for additional data file
Genes (8): IL12B, IL17RE, IMPA2, INF2, INTS4, INTU, IQCE, IQCK

Column: NEG-28-053-s1.pdf-18-KBTBD7
Caption: pathways identified by pathway analysis as dysregulated in schizophrenia and several randomly chosen genes (**Supplementary Table 1**)  Click here for additional data file
Genes (20): EMC1, KCNAB1, KCNIP4, KCNJ5, KCP, KCTD1, KCTD12, KCTD13, KCTD3, KCTD7, KDM4A, KDM5A, KDM6A, KHSRP, KLHDC10, KLHL24, KLHL29, KLHL36, RNF213, WASHC4

Column: NEG-28-053-s1.pdf-20-LOC729446
Caption: pathways identified by pathway analysis as dysregulated in schizophrenia and several randomly chosen genes (**Supplementary Table 1**)  Click here for additional data file
Genes (12): LONRF3, LRRC7, LRRC8A, LRRFIP1, LSG1, LUM, LYPD6, LYST, MAN1A1, MAN1A2, MAP1LC3C, MAP2K6

Column: NEG-28-053-s1.pdf-22-Unnamed_0
Caption: pathways identified by pathway analysis as dysregulated in schizophrenia and several randomly chosen genes (**Supplementary Table 1**)  Click here for additional data file
Genes (31): KAT6A, MFSD2A, MKI67, MKNK1, MLLT10, MLXIP, MMP24, MMP25, MNT, MNX1, MOB1A, MOB1B, MOSPD2, MPP4, MPZL2, MRAS, MRC1, MRPL47, MRPS18C, MSRA, MSX2, MT1F, MTCP1, MTM1, MTMR14, MTRF1L, MYO3B, MYOCD, MYT1L, N4BP3, RIOX2

Column: NEG-28-053-s1.pdf-23-NAMPT
Caption: pathways identified by pathway analysis as dysregulated in schizophrenia and several randomly chosen genes (**Supplementary Table 1**)  Click here for additional data file
Genes (20): NANOS1, NAV1, NBN, NCAPG, NCOR1, NCR1, NCSTN, NEBL, NET1, NF1, NFIX, NFKBIZ, NFYA, NFYB, NHLRC3, NID1, NKAIN4, NKX2-2, NLRX1, NMNAT1

Column: NEG-28-053-s1.pdf-24-ORC2L
Caption: pathways identified by pathway analysis as dysregulated in schizophrenia and several randomly chosen genes (**Supplementary Table 1**)  Click here for additional data file
Genes (29): CDK14, CPQ, ORMDL2, OSGIN2, OXR1, P2RY14, PABPC1L, PAPOLB, PARP15, PATL1, PAX6, PCCA, PCDH11Y, PCDHA5, PCDHB4, PCLO, PCNX2, PCSK7, PDE11A, PDE1A, PDE4C, PDE4DIP, PDE7A, PDLIM3, PDPN, PDS5B, PDXDC1, PFDN4, PGAP1

Column: NEG-28-053-s1.pdf-25-PPP2R3C
Caption: pathways identified by pathway analysis as dysregulated in schizophrenia and several randomly chosen genes (**Supplementary Table 1**)  Click here for additional data file
Genes (9): PRELID2, PRKACG, PRPS2, PRPSAP1, PRR5, PSMA3, PSMD5, PSMD7, PSMG4

Column: NEG-28-053-s1.pdf-26-PTPRA
Caption: pathways identified by pathway analysis as dysregulated in schizophrenia and several randomly chosen genes (**Supplementary Table 1**)  Click here for additional data file
Genes (20): NECTIN4, PTPRG, PTPRH, PTPRO, PYCR2, QKI, QTRT2, RAB3IP, RAB40C, RAD51B, RAD52, RASAL2, RASGRP2, RASGRP3, RBKS, RBM22, RBM46, RBPJ, RECK, RERGL

Column: NEG-28-053-s1.pdf-28-RFC1
Caption: pathways identified by pathway analysis as dysregulated in schizophrenia and several randomly chosen genes (**Supplementary Table 1**)  Click here for additional data file
Genes (6): RFC3, RGL3, RGS14, RHPN2, RIC8B, RICTOR

Column: NEG-28-053-s1.pdf-29-RNASEH2C
Caption: pathways identified by pathway analysis as dysregulated in schizophrenia and several randomly chosen genes (**Supplementary Table 1**)  Click here for additional data file
Genes (29): CWC27, KMT5A, RNF17, RNF216, RNF7, RPL22, RPS6KA5, RS1, RSPH4A, RTP4, RUFY2, RUFY3, SAMD4B, SCAF11, SCGB1D1, SCIN, SCN11A, SCO1, SEC14L1, SEMA6A, SENP2, SEPTIN7, SERPINB1, SERTAD4, SETD5, SFXN2, SGPP1, SH2D4B, SRSF4

Column: NEG-28-053-s1.pdf-30-SLC2A13
Caption: pathways identified by pathway analysis as dysregulated in schizophrenia and several randomly chosen genes (**Supplementary Table 1**)  Click here for additional data file
Genes (18): PPP4R3A, SLC38A1, SLC39A12, SLC45A2, SLC4A4, SLC6A2, SMAD4, SMAD5, SOBP, SP1, SPAM1, SPG11, SPOCK3, SPON1, SPRR3, SPTBN1, SPTLC3, SRGAP2

Column: NEG-28-053-s1.pdf-31-Unnamed_0
Caption: pathways identified by pathway analysis as dysregulated in schizophrenia and several randomly chosen genes (**Supplementary Table 1**)  Click here for additional data file
Genes (10): SHC1, SHPK, SKIL, SLC13A5, SLC17A1, SLC1A4, SLC25A15, SLC25A16, SLC25A37, SLC25A44

Column: NEG-28-053-s1.pdf-32-STAB2
Caption: pathways identified by pathway analysis as dysregulated in schizophrenia and several randomly chosen genes (**Supplementary Table 1**)  Click here for additional data file
Genes (32): ELOA2, STAG3, STBD1, STK17B, STK4, STT3B, STX6, SYT9, SYTL3, TAAR1, TACC2, TADA2A, TAF8, TAOK1, TASP1, TATDN3, TBL1X, TBX3, TCHP, TCP10L, TCP11L2, TCTN2, TDO2, TDRD12, TECTA, TEK, TFAP2A, TFAP2B, TFEC, TGIF2, THAP6, THBS2

Column: NEG-28-053-s1.pdf-33-Unnamed_0
Caption: pathways identified by pathway analysis as dysregulated in schizophrenia and several randomly chosen genes (**Supplementary Table 1**)  Click here for additional data file
Genes (31): TLCD5, TLE3, TLR7, TMBIM6, TMEM135, TMEM201, TMEM220, TMEM68, TMOD3, TMPRSS11D, TMTC1, TNFRSF25, TNNT1, TNRC6B, TP63, TPD52L1, TPP1, TPPP, TPX2, TRA2B, TRIM15, TRIM42, TRIM66, TRMT6, TRMT61A, TROAP, TRPM7, TSN, TTC12, TTLL12, TTYH3

Column: NEG-28-053-s1.pdf-34-TUBA4B
Caption: pathways identified by pathway analysis as dysregulated in schizophrenia and several randomly chosen genes (**Supplementary Table 1**)  Click here for additional data file
Genes (24): TUSC3, TWSG1, UBA1, UBE2E1, UBE2G1, UBE3B, UBN1, UBN2, UBR2, UBR4, UGT3A1, UMODL1, UNC5CL, USHBP1, USP31, USP8, UTP23, VASH1, VCAN, VEGFC, VGLL4, VKORC1L1, VMA21, VSIG1

Column: NEG-28-053-s1.pdf-35-VTA1
Caption: pathways identified by pathway analysis as dysregulated in schizophrenia and several randomly chosen genes (**Supplementary Table 1**)  Click here for additional data file
Genes (8): CFAP251, DCAF8, DNAI4, PYM1, RCC1L, WDFY1, WDR31, WIPF3

Column: NEG-28-053-s1.pdf-36-ZNF148
Caption: pathways identified by pathway analysis as dysregulated in schizophrenia and several randomly chosen genes (**Supplementary Table 1**)  Click here for additional data file
Genes (14): CBLL2, ZNF207, ZNF219, ZNF320, ZNF350, ZNF391, ZNF467, ZNF480, ZNF483, ZNF500, ZNF547, ZNF557, ZNF578, ZNF614

Column: NEG-28-053-s1.pdf-38-Unnamed_1
Caption: pathways identified by pathway analysis as dysregulated in schizophrenia and several randomly chosen genes (**Supplementary Table 1**)  Click here for additional data file
Genes (30): ACVR1, BMP2, BMPR2, CD44, COL4A1, COL4A4, E2F5, EP300, INHBB, ITGA4, LEFTY2, MAPK1, PIP4K2A, PIP5K1A, PPP1CB, PPP1R12A, PYCR2, RBL1, RDX, SMAD1, SMAD2, SOS1, SP1, SSH2, TFDP1, TGFB3, TGFBR2, THBS2, TIAM1, VAV3

Column: NEG-28-053-s1.pdf-39-Unnamed_0
Caption: pathways identified by pathway analysis as dysregulated in schizophrenia and several randomly chosen genes (**Supplementary Table 1**)  Click here for additional data file
Genes (16): BCL2, CASP3, IL1A, ITGA5, ITGA6, ITGB3, ITGB8, LAMA3, PIK3CD, PIK3R1, PPP3CA, PPP3R1, PRKAR1A, SDC1, THBS2, TNXB

Column: NEG-28-053-s1.pdf-39-Unnamed_2
Caption: pathways identified by pathway analysis as dysregulated in schizophrenia and several randomly chosen genes (**Supplementary Table 1**)  Click here for additional data file
Genes (15): BCL2, CASP3, IL1A, ITGA5, ITGA6, ITGB8, LAMA3, PIK3CD, PIK3R1, PPP3CA, PPP3R1, PRKAR1A, SDC1, THBS2, TNXB
